Source: Rummagene, which extracts columns of genes from supplementary tables. Genes are given as human symbols even where the study used another organism, and not in the table's order.

Genes (15): ACTB, ACTG1, APOA4, APOE, ATXN3, C3, CLU, DDAH2, FCN3, HBB, LDHAL6B, MMP7, SERPINA1, TPP1, TTR
Column: biology-14-00482.nxml-Table_1-Abbreviation

Genes (18): A1BG, ACTB, AMBP, APOA1, APOA4, APOE, C3, C9, FBLN1, FCN3, HSPB1, QPCT, SERPINA1, SERPINF1, SLC25A6, TF, TTR, XPNPEP1
Column: biology-14-00482.nxml-Table_2-Abbreviation

Paper: PMC12108638
